Paper: PMC1592491
Source: Rummagene, which extracts columns of genes from supplementary tables. Genes are given as human symbols even where the study used another organism, and not in the table's order.

Column: 1471-2164-7-246-S1.csv--Unnamed_1
Caption: expressed in the prostate and have made these available as a supplementary table [see **Additional file 1**]  Additional File 1Prostate_and_Cancer_Genes. A comma seperated values table, that contains genes which are discovered in the EST library and are described by Emsembl as being either cancer or proatste related  Click here for file
Genes (66): KLK3, BCAS1, LRATD2, SPIN1, KNL1, SLC43A1, SFXN4, UQCC2, AKIP1, CLU, HID1, RRP7A, YTHDF1, PSMD6, NCOA6, PTOV1, RDH11, STEAP2, PMEPA1, RMC1, BRMS1, DLG5, MAGED2, BLCAP, LGALS8, NUCB2, CILK1, STEAP1, CDK2AP1, NAA15, PAGE1, TPX2, SPON2, HEXB, DPH1, ALDOA, EBAG9, PPHLN1, GDF15, TSHZ1, MTNAP1, SDCCAG8, SNCG, CLDN3, ENTR1, POTEG, SLC45A3, MRPS11, RBM6, JTB, GOLM2, ELAC2, CWC27, LSM1, MCC, PDS5B, BRCA2, CHTF8, SLC35H1, NEMF, BRCA1, CASC3, TACC1, ZDHHC2, SEPTIN1, ERGIC3

Column: 1471-2164-7-246.nxml--Name
Caption: transcriptome, but poor alignment at either end of the read, we discovered 25 (Table **3**)  25 novel alternative splicing events in androgen-stimulated LNCaP cellseIF3kMLEY_HUMANRPS27LUBL5PRDX1BRI3MED18RPL11NDUFA3OGDH (MTpc)This gene can be found on Chromosome MT at location 1,673–3,230.ROPN1B (MT)Q8WUV6_HUMANCSNK1A1This gene can be found on Chromosome 1 at location 234,416,172–234,416,946.OAZ1LHPPNU4M_HUMAN (MT)PCMT1ATP6 (MT)PDXKThis gene can be found on Chromosome 19 at location 60,851,213–60,856,333.ROPN1B(MT)
Genes (12): PCMT1, MED18, NDUFA3, CSNK1A1, BRI3, PDXK, RPS27L, PRDX1, UBL5, LHPP, RPL11, OAZ1
